Paper: PMC12424230
Gene lists read by software from the paper's tables and supplementary files (Rummagene). Names were converted to human gene symbols, whatever the organism studied; row order is not kept.

Column: mmc1.pdf-0-Gene
Genes (14): KLK1 KLK10 KLK11 KLK12 KLK13 KLK14 KLK15 KLK2 KLK3 KLK4 KLK5 KLK6 KLK7 KLK8
